Paper: PMC9386162
Gene lists read by software from the paper's tables and supplementary files (Rummagene). Names were converted to human gene symbols, whatever the organism studied; row order is not kept.

Column: Table_2.docx-0-Gene
Caption: the top 10 hub genes in the PPI network of upregulated genes (Figure 7B, **Supplementary Table 2**)  Click here for additional data file
Genes (10): AKT1, GNAS, GNAI3, GNAI1, GNG12, GNGT1, GNG2, GNG13, GNB1, GNAI2

Column: Table_3.docx-0-Gene
Caption: Click here for additional data file
Genes (10): TBK1, MAVS, ATG5, NOD1, VWF, NOD2, IFIH1, ATG16L1, CARD9, RIPK2

Column: fcvm-09-946229.nxml--Unnamed_1
Caption: listed in Table 1, and the top 10 differentially expressed mRNAs are listed in **Table 2**  Top 10 upregulated and downregulated mRNAs in the myocardial tissues of patients with HCM in GSE68316 and GSE130036Gene symbolLORICRINPCBP2KRT1ALDH6A1BTN3A2MYH14ECHDC1ZNF16ELK4PDE4DIPCORINTECRLBTNL9ADD3SELENOIKCNIP2FURINNDUFS2
Genes (19): SELENBP1, TROAP, COMMD6, SANBR, CCDC7, LYRM9, HBM, RPL26, CA1, EPB42, P2RY14, RPS24, PDE4DIP, UQCRH, LSM5, SLC4A1, PFDN5, HBG1, TNS1

Column: fcvm-09-946229.nxml--Unnamed_6
Genes (18): FURIN, ZNF16, BTNL9, ELK4, ECHDC1, ALDH6A1, MYH14, NDUFS2, PCBP2, ADD3, CORIN, TECRL, PDE4DIP, BTN3A2, SELENOI, KCNIP2, KRT1, LORICRIN
